Paper: PMC5517527 (part 1 of 4)
Gene lists read by software from the paper's tables and supplementary files (Rummagene). Names were converted to human gene symbols, whatever the organism studied; row order is not kept.

Column: 41598_2017_6020_MOESM2_ESM.xls-list_of_IAV_host_factors-Unnamed_1
Caption: we performed a complete re-analysis on known IHFs from several siRNA screening studies. Overall, **1**  supplementary Data 1
Genes (246): ABCD1 ADAT1 AHCY AKAP11 ALG10 AMOTL1 ANGPTL3 ANTKMT APBA3 AQR ARCN1 ASAH1 ATF1 ATG13 ATP1A3 ATP5ME ATP5PB ATP6AP1 ATP6V0B ATP6V0E2 ATP6V1G1 B3GALT2 B4GALT2 BACE1 BUB1B BUB3 C22orf15 C2orf69 C6orf62 CACNB4 CACTIN CADM2 CALCOCO2 CARD16 CBX2 CCDC74A CCDC74B CCDC78 CDK5RAP2 CEACAM7 CFAP47 CFAP74 CHMP2B CLK3 CLN5 CNOT10 CNTN5 COPA COPB1 COPB2 COPG1 COPS6 COPZ1 CPLX1 CPN2 CRADD CRNKL1 CWC22 CYB5R4 DCLRE1A DCLRE1B DDIAS DHX8 DMD DSC3 DYNC1I1 DYNLT2B EFTUD2 EIF2S1 EIF4A2 EPRS1 ERCC4 ERLIN2 ESAM ETHE1 EVC2 FAM13B FBXO22 FCGR2A FHOD3 FLNC FN3KRP FOXE1 FREM2 FRMD8 FUS FZD8 GCAT GDPD5 GFUS GINS2 GJA3 GPKOW GSK3A H1-6 HNRNPU HPSE HRK IFIT5 IFT46 INMT IQSEC1 ITGA11 KRTCAP2 LFNG LRP1B LRPAP1 LSM2 LY6G6C LYSET LZTR1 MBNL3 MCF2L MFAP1 MLKL MOCS3 MPG MPZL1 MRNIP MT-ATP8 MTFR1 MYBL2 MYO1E MYOCD NAGA NDE1 NDUFB1 NDUFB11 NDUFB8 NDUFB9 NFXL1 NOS3 NOSTRIN NT5C NUP107 NUP58 NUP88 NUP98 NUTF2 NXF1 OLFM1 ONECUT2 PAGE5 PCDHGA1 PCGF6 PCSK5 PDLIM3 PGD PHYHIP PIEZO1 PIGH PIGT PIP PIP4K2B PLCH2 PLP1 PPAN PPARA PRCC PRORP PRPF31 PRPF8 PRRT1 PRSS8 PTBP1 PTPRA PTS PVALB RAB10 RAB29 RAB30 RAB5A RAVER1 RBM14 RBM34 RNH1 RPL13A RPS16 RPS4X RPS6KL1 RTRAF RUNX1 SAMD8 SAMM50 SART1 SCYL3 SDE2 SELENOI SF3B1 SF3B2 SF3B3 SFXN2 SH2D1A SIGLEC9 SLC17A3 SLC1A3 SLC2A2 SLC35A1 SLC36A2 SLC41A3 SLU7 SNRPB SNRPD2 SNRPD3 SNU13 SPAG17 SPCS2 SRP54 ST8SIA1 STAC3 STARD5 STK11IP SULT1C4 TBC1D23 TBL1XR1 TCAP TGS1 THRSP TMEM167B TMEM187 TMEM62 TPRX1 TPSAB1 TRIM17 TRIM28 TUFT1 UBE2A UBE2E1 UBL5 USP6 VPS54 WDR18 XIAP YTHDC1 ZNF132 ZNF154 ZNF16 ZNF224 ZNF350 ZNF414 ZNF432 ZNF473 ZNF492 ZNF552 ZNF567 ZNF653

Column: 41598_2017_6020_MOESM2_ESM.xls-list_of_IAV_host_factors-Unnamed_2
Caption: we performed a complete re-analysis on known IHFs from several siRNA screening studies. Overall, **1**  supplementary Data 1
Genes (261): ABCB10 ABCC6 ACACA ACVR1C ADAP1 AGAP4 AHCYL1 AIG1 AKTIP AMN ANKK1 AP2M1 APBB1IP ARCN1 ARTN ASPA ATCAY ATG13 ATP1A2 ATP2C1 ATP5MK ATP6AP1 ATP6AP2 ATP6V0C ATP6V0D1 ATP6V1A ATP6V1B2 AXIN1 B2M B3GNT7 BACH2 BAIAP2 BAIAP3 BARHL2 BRPF1 CA13 CCNB3 CD47 CD48 CD58 CD81 CDKN1B CEL CERS4 CHRM1 CHST5 CHUK CKS1B CLIC4 CLK1 CLSTN3 CNGB1 CNNM1 CNRIP1 COPA COPB1 COPB2 COPE COPG1 CRAMP1 CRYAA CTNNB1 CXCR6 CYP17A1 CYP2U1 DAP3 DBT DCLK2 DERL3 DHRS2 DLG2 DMAP1 DTX3 E2F1 EEF1A1 EIF3A EIF3C EIF3F EIF3G EIF4A3 EPHB6 FAM135A FAU FBXW10 FBXW2 FCHO2 FERMT3 FGF19 FHOD1 FKBP8 FKBP9 GCLC GDF10 GGTLC2 GNRH2 GPR146 GRIN2C GSTM4 GTF2H3 H2BC15 HEG1 HERC4 HPGD HSF4 HSPD1 IFNA7 IFNAR2 IFNGR2 IGSF1 IK IL17RA IL1A IRF2 ISG15 ITLN1 JUN KATNB1 KCNIP3 KCNJ12 KCNK17 KIF11 KNG1 KPNB1 LARGE1 LGALS2 LHX3 LINGO1 LONP1 LRP11 LRP1B LY6G6C MAN2B1 MAP2K3 MAP3K7CL MATN3 MDM2 MED14 MED6 MLYCD MSRA MST1R MYC MYOD1 MYT1L NAE1 NAIP NCK2 NEK8 NEK9 NHERF1 NPAS1 NTHL1 NUDT4 NUP205 NUP98 NXF1 NXF3 OPN1SW P2RY12 PAICS PAOX PAQR8 PASD1 PCDH18 PDGFRL PEPD PHF2 PIK3C2G PIK3CB PIK3R5 PIN1 PLAU PLD2 PLK3 PLPPR4 POLR2H POLR2L PPP1R14D PRPF8 PRPS1 PRSS27 PSAP PSENEN PSMA1 PSMC6 PSMD14 PSMD2 PTPRN RAB6B RACGAP1 RANBP9 RBM3 RETN RFFL RNF150 RPL35 RPS10 RPS14 RPS16 RPS24 RPS27A RPS3 RPS5 RUNX1 SAFB SCNN1D SELPLG SERPINA1 SERPINB2 SF3A1 SF3B1 SF3B6 SFTPB SIGLEC5 SIGMAR1 SLC12A4 SLC22A6 SMU1 SNRNP70 SNRPF SNW1 SNX6 SNX9 SON SRRM2 SSTR5 STAB1 STXBP4 SULF2 SUPT6H TBL3 TBX21 TCF3 TFE3 TIMM44 TK2 TMEM254 TNC TNFRSF18 TNK2 TPGS1 TRAM1 TRAP1 TRERF1 TRIB2 TRIM14 TRIM21 TRIM60 TRMT61A TSPOAP1 TSSK6 TXNL4A UBAC2 USP42 VNN2 WNT9A XAB2 XPNPEP1 XPO1 ZBTB2 ZNF512

Column: 41598_2017_6020_MOESM2_ESM.xls-list_of_IAV_host_factors-Unnamed_3
Caption: we performed a complete re-analysis on known IHFs from several siRNA screening studies. Overall, **1**  supplementary Data 1
Genes (286): ACTC1 ACVR2A ADAMTS2 ADAMTSL4 ADRA1B AFF2 AGTRAP AIG1 AKAP13 AKT1 ALPK2 ANAPC2 ANKRD7 ANPEP APC2 APOA1 APP AQP4 ARAF ARCN1 ATP6AP1 ATP6AP2 ATP6V0B ATP6V0C ATP6V0D1 ATP6V1A ATP6V1B2 BCL3 BMPR1B BRWD3 C1orf159 C2orf42 CACNG4 CAD CAMK2B CANT1 CAPN6 CBLL1 CCL13 CD81 CDC42BPA CDC42BPB CDK10 CDK20 CDK4 CDKL5 CFLAR CHAF1A CIT CLK1 CLOCK COL2A1 COPA COPB2 COPG1 COQ8A CREB1 CRHR1 CSE1L CSMD3 CSNK1G2 CTSG CTSW DAPK2 DAPK3 DCLK1 DCLK2 DHCR7 DIO1 DLG5 DORIP1 DSP DTX2 DUSP29 DUSP3 DYNC2I2 DYRK1B EIF2AK2 ENG ENTPD8 EPHA7 EPHB2 EPHB4 EPS8L3 ERN2 F13A1 FAM135A FBXO44 FGFR1 FGFR2 FGFR4 FKBP8 FLT3 FLT4 FNTB FOLH1 FOXQ1 FPR1 FRK FSCN1 G6PC3 G6PD GABBR1 GAK GCNA GJA8 GOPC GPR62 GRK3 GRK5 GRK6 GSK3B GSR H3-4 HAND2 HAPSTR1 HECTD1 HIPK1 HIPK2 HIPK3 HRAS HSP90AA1 HTR2A HUNK IGSF1 IKBKE IL17RA IL36G IL5RA IL9R IRAK3 ITGA2B ITGA3 JAK2 JUN KCNJ11 KCNJ3 KCNK12 KCNMA1 KHSRP KLK9 KPNB1 KSR2 LIMK1 LIMS3 LMTK1 LOC441239 LRRK1 LTK MAP1LC3C MAP2K2 MAP2K3 MAP2K5 MAP3K11 MAP3K12 MAP4K4 MAPK1 MARK2 MDM2 MIB1 MID1IP1 MINK1 MTOR NADK NAGK NAGPA NEK6 NFAT5 NLGN4X NPY1R NRBP1 NTRK1 NTRK2 NTSR1 NUDCD3 NUP153 NUP214 OR10H4 OR4M1 OR51T1 OSBPL6 OSER1 OSMR OXSR1 PAK2 PAK3 PALM2AKAP2 PANK4 PBK PCCB PCSK7 PDK3 PHF2 PIK3R4 PIP5K1C PKD1 PLK3 PLK4 POLA1 POLR1G POMK PPIF PPP1R12C PPP1R14D PRKACA PRKAG2 PRKCD PRKCI PRPF31 PRPH2 PRSS35 PSENEN PSMD1 PTMA PTPMT1 PTPRM PTPRN PTS RAB11B RAB17 RABEP1 RACGAP1 RAD54L RBCK1 RBM5 RING1 ROCK1 ROGDI ROR2 RPS10 RPS20 RPS6KA2 SAE1 SCN3A SCN8A SCNN1G SF3A1 SGCA SGK1 SIAH2 SIGMAR1 SLC48A1 SLC6A19 SMARCD3 SMG1 SNRNP70 SNRPA1 SNU13 ST6GALNAC6 STK31 STK39 STX10 STX5 SUMO1 SUMO2 SUMO4 SYCE2 SYNGAP1 TAOK1 TASL TBC1D1 TBK1 TEAD3 TNK2 TNPO3 TOP1MT TPT1 TRDMT1 TRIM28 TRPV2 TSPOAP1 TUBB TUBB3 TXK TXNDC11 UBQLN4 UBR4 UBXN10 UNCX USE1 VCF2 VEGFB VPS16 WDR18 ZNF436 ZNF862

Column: 41598_2017_6020_MOESM2_ESM.xls-list_of_IAV_host_factors-Unnamed_4
Caption: we performed a complete re-analysis on known IHFs from several siRNA screening studies. Overall, **1**  supplementary Data 1
Genes (107): ACOT2 ACVR1B ADAM11 ATP6AP1 ATP6V0B ATP6V0C ATP6V0D1 ATP6V1B2 AXL B3GAT1 BPTF BUB1 C11orf71 C1QL3 C4BPA C6orf136 CABS1 CAMK1 CD200R1L CDKN1A CLEC10A DAPK2 DCLRE1C DDX3Y DLAT DOCK5 DPPA2 DR1 DYRK1A EED EGFR EOMES ERCC4 FMO2 FSHB GC GIGYF2 GJC1 GPR151 H1-5 HACE1 HRAS HTR7 INPP4A IVNS1ABP KCNJ16 KLHL27 LARP6 MADD MAEA MAML3 MAN2B2 MAPK13 METAP1 MPG MSH6 NDUFB3 NEK3 NMBR OR52M1 P2RY12 PCDH12 PCDHA9 PIK3C3 POLR2J2 PSMD14 PTAFR PTGER2 RAB5A RAB7A RABGAP1 RAD23A RARS2 RCVRN RNF24 RNF44 RRP1B SAGE1 SELPLG SIN3B SIPA1 SLC20A1 SLC7A4 SMARCE1 SMOC1 SMPD2 SNTB2 SPACA7 SPOCK2 TAF4B TAS2R40 TBC1D2B TCF7L2 THOC6 TMEM14A TPD52 TRIM59 TXNDC16 UGT2B15 WT1 XCR1 YWHAH YY2 ZCCHC14 ZFP2 ZNF397 ZSCAN16

Column: 41598_2017_6020_MOESM2_ESM.xls-list_of_IAV_host_factors-Unnamed_5
Caption: we performed a complete re-analysis on known IHFs from several siRNA screening studies. Overall, **1**  supplementary Data 1
Genes (96): ACAP2 ADAM20 AKT1 ANKS1A ARHGEF28 ARID1B BACH1 BCL2 BMPR2 BPTF BTBD8 CARMIL1 CHM CLIP1 CLNS1A COG5 COX5A CRLS1 CSK DDX17 DEDD2 DENND1B DPYD DYRK1A FAM13B FAM13C FAM241A FBXL17 FHIT FKBP5 GATD3 GLCE GNL3L GOLGA4 GON4L GRK6 HERC6 IQGAP1 KDSR KIDINS220 LSM4 MARK3 MBOAT2 MDN1 MROH1 MRPL42 N4BP2 NDRG3 NDUFA7 NDUFAF2 NOTUM NPNT OLA1 PAPOLA PC PCMT1 PEX5L PIK3C3 PKD2L2 PLAU PLCB1 PLEC POLK PRKD3 PTBP1 RAD51B REV3L RFNG RFX3 RGS2 RIGI RPA1 SARNP SEMA3A SF3A3 SLC25A25 SLC30A9 SLIRP SOSTDC1 SPINT2 SSH3 STAT3 STIP1 STXBP1 SUPT3H SUZ12 TAPT1 TASP1 UBR2 VPS33A WASHC4 WWP2 YLPM1 ZFAND3 ZFHX3 ZNF7

Column: 41598_2017_6020_MOESM2_ESM.xls-list_of_IAV_host_factors-Unnamed_6
Caption: we performed a complete re-analysis on known IHFs from several siRNA screening studies. Overall, **1**  supplementary Data 1
Genes (83): ABCB10 APOBEC3G ARRDC3 ATF1 BAD BPTF BTC C1orf56 CCNJL CDH26 CEBPG CENPH CFAP74 CFL1 CHMP2A CLOCK CMTM1 COX5B COX7B2 DSG4 EGFR FBXO15 GAS2 GATD3 GULP1 HPS4 HSPA8 IGF2BP1 IL22 ITGAM ITGAX KIF24 LHX8 LMNTD1 LRRC39 MALT1 MED29 MED6 MERTK MLLT11 MX2 NELFCD NUP43 NUP85 NXF3 OR52A1 PLA1A PLEKHH1 PLK4 POLD3 PTPRJ PYY RBPJ RIOK3 RIPK3 RLN1 RNF19A RPL23 RPS25 SERPINA1 SH3BP4 SLC66A2 SLC7A14 SP100 ST8SIA3 STARD5 TAS2R16 TMC6 TMEM11 TMTC4 TNFSF12 TNFSF13 TNFSF9 TNRC6A TRIM16 UBXN7 USP16 USP22 USP37 USP47 USP8 ZNF251 ZNF71

Column: 41598_2017_6020_MOESM2_ESM.xls-list_of_IAV_host_factors-Unnamed_7
Caption: we performed a complete re-analysis on known IHFs from several siRNA screening studies. Overall, **1**  supplementary Data 1
Genes (18): ADK CALM2 CDK13 CDK3 EPHA6 ERBB4 EXOSC10 HK2 ITPKB NEK3 NEK8 PANK4 PDK2 PKN3 PLK4 PRKAG3 SGK3 TPK1

Column: 41598_2017_6020_MOESM2_ESM.xls-list_of_IAV_host_factors-Unnamed_8
Caption: we performed a complete re-analysis on known IHFs from several siRNA screening studies. Overall, **1**  supplementary Data 1
Genes (5): CDK1 NEK1 STK24 STK3 STK38

Column: 41598_2017_6020_MOESM2_ESM.xls-list_of_IAV_host_factors-Unnamed_9
Caption: we performed a complete re-analysis on known IHFs from several siRNA screening studies. Overall, **1**  supplementary Data 1
Genes (193): ACP2 ACSL4 ACTN2 ADAMTS1 ADCY7 ADGRG1 ALG6 AMHR2 APOA5 ARMCX5 ATF2 BHLHE40 BUB3 CACNA1A CALCOCO2 CALM1 CALM2 CALM3 CAMK2G CCL3 CCNL1 CISH CLEC2B CLIC4 CLU COPA CSF2 CSNK1A1 CXCL9 CYLD CYP2J2 CYTH2 DAAM1 DLX2 DUSP5 EIF2AK3 EIF2S2 ELK1 EP300 EPHA4 FADS2 FASN FBXW2 FGFR2 FKBP5 GMEB1 GOLGA3 GPD2 GRB2 GSAP HECTD3 HLA-A HLA-G HMGA2 ICAM1 IFIT2 IFIT5 IFNGR2 IGFBP6 IL15RA IL24 IL31RA IL33 IL38 INCA1 IRAK1 IRF1 IRF2 IRF6 IRF8 ITPKB IVNS1ABP JUNB KBTBD4 KIF2C KLF6 KRAS LAMA5 LGALS3BP LGALS9 LIN37 LMNA LPIN1 LSR LZTS2 MAGEA11 MAP2K3 MAPK13 MEAK7 MFAP1 MICAL2 MTHFD2 MTSS1 MYC NEU1 NFE2L1 NFIL3 NFKB1 NFKBIA NFKBIE NLRP10 NLRP14 NOCT NOD1 NR4A1 NXF1 OAS1 OSMR PCF11 PCYOX1 PDGFA PELI1 PGD PHF3 PIK3C2A PIK3CD PIK3R2 PIK3R3 PLA2G2F PLCD3 POLD3 PRAF2 PRKCA PSMB9 PTPN11 PTPRU RAB40B RASGRP2 RBBP6 RBCK1 RFTN1 RIOK3 RNASE4 RNASEL RNF103 RPL13A RPS6KA4 RPS6KA5 RSRC2 RTP4 RUBCN RXRG SAV1 SCPEP1 SDC4 SHC1 SHLD2 SLC1A3 SLC7A1 SMAD5 SMAD7 SNUPN SORL1 SPRY1 STARD5 STK38 SUPT6H SVIL SYK SYNJ1 TAOK3 TBC1D10B TBCD TCEAL1 TCF20 TCF7L1 TFAP2A TFAP2C TGFBR1 TLK1 TLR10 TMEM186 TNFRSF10D TNIP3 TRIM22 TRIM26 TRIM27 TTI1 UBC ULBP1 UMPS USP46 WASF1 WASF3 WDR37 WNT5A XBP1 ZFYVE26 ZIC1 ZKSCAN1 ZMAT4 ZMIZ1 ZNF512B

Column: 41598_2017_6020_MOESM2_ESM.xls-list_of_IAV_host_factors-Unnamed_10
Caption: we performed a complete re-analysis on known IHFs from several siRNA screening studies. Overall, **1**  supplementary Data 1
Genes (91): AAGAB AMMECR1 ANKS6 ARCN1 ATP5F1B ATP5F1C ATP6AP1 ATP6V0C ATP6V0D1 BARHL2 CCT6A CNOT3 COPG1 COX6A1 DCP2 DDAH1 DPF2 EIF2AK4 EIF3B EIF3C EIF3D EIF3F EIF3G EIF3H EIF3I EIF4A2 EIF5 FAU H3C14 HAND2 HMGCR HSPA5 HSPA8 IFT38 KRTCAP2 LIN9 MAT2A MRPL12 NTSR1 NUP153 NUP43 NUP98 NXF1 NXT2 PEPD PGD PLXNA2 PPP1R15A PSMB1 PSMB3 PSMB4 PSMB6 PSMC1 PSMC3 PSMD11 PSMD12 PSMD6 RAB10 RAB1B RAB5A RET RFX7 RNPS1 RPL15 RPL5 RPS10 RPS11 RPS14 RPS15A RPS16 RPS18 RPS2 RPS20 RPS3A RPS4X RPS5 RPS8 RPS9 RPTOR RRBP1 RSPH4A SCD SEC61A2 SLC52A3 TAF12 TDG TIMM17A UQCRC2 VCP WAC ZBTB3

Column: 41598_2017_6020_MOESM2_ESM.xls-list_of_IAV_host_factors-Unnamed_11
Caption: we performed a complete re-analysis on known IHFs from several siRNA screening studies. Overall, **1**  supplementary Data 1
Genes (312): ACTA1 ADSL AGK AHNAK AIMP2 ALDOA ANP32B AP2A2 AP2S1 ARCN1 ARFGEF2 ARHGEF10L ARHGEF28 ARMC6 ATAD3A ATP5MG ATP5PO ATRN BAG3 BASP1 BIRC6 BPIFB1 BRD8 BUB3 BYSL CAD CAND1 CAPNS1 CAPRIN1 CAPZA1 CAPZB CASC3 CAVIN1 CBX3 CCDC178 CCDC42 CCDC88C CCN1 CCT8 CDK2AP1 CFAP20 CHERP CIRBP CKAP4 CLNS1A CLPTM1 CLTC CNIH4 CNOT1 COA3 COMTD1 COPA COPB1 COPS7A CSRP1 CTBP1 CTNNB1 CTSD CYC1 DARS1 DDX21 DDX3X DDX55 DHX15 DHX30 DHX8 DNAJB11 DNAJC11 DNAJC9 DNM1L DNMT1 DPM3 DRC7 E2F7 ECD EEF1A2 EEF1G EEF2 EFTUD2 EIF3A EIF3B EIF3D EIF3I EIF4A3 EIF4G3 EIF6 FARP1 FUS FXR2 GBF1 GCN1 GDI2 GEMIN4 GPRASP2 GPS1 HACD3 HEXIM1 HMGN2 HNRNPA2B1 HNRNPK HNRNPM HSP90AB1 HSPA1B HSPA2 HSPA5 HSPA9 HSPB1 HSPD1 IARS1 ICMT IGF2BP2 ILF3 IMMT IMPA2 INF2 INTS2 IPO5 ITGA3 ITM2B JAK1 KARS1 KCTD17 KCTD5 KRT14 KRT5 KRT6B KRT73 LACTB LASP1 LGALS3 LGALS3BP LPCAT1 LRPPRC LRRC59 LUC7L MAD2L1 MAP1B MAP1LC3B MAP2K3 MCM5 MIGA2 MRPL12 MRPL49 MRPS18B MRPS23 MRPS27 MRPS28 MRPS31 MYEF2 MYH10 MYL6 NACA NCAPD3 NCBP3 NCKAP1L NCLN NCOA5 NDUFA10 NDUFA8 NDUFS8 NELFB NEMF NFIA NME2 NOC4L NONO NUP160 NUP205 NUP93 OSMR PCDHB12 PDIA3 PEX19 PHB1 PHB2 PHF5A PLD3 PLOD3 POLE4 PPA1 PPIB PPM1B PPM1G PPP6C PRC1 PRDX3 PRKACA PRKAR1A PRPF40A PRPF8 PRPSAP1 PRSS35 PSMA1 PSMA4 PSMA5 PSMB2 PSMB6 PSMC1 PSMC3 PSMC4 PSMC6 PSMD1 PSMD11 PSMD12 PSMD13 PSMD14 PSMD2 PSMD3 PSMD4 PSMD6 PSMD7 PSMD8 PSME1 PSME2 PUF60 PUS7 PVR RACK1 RAN RBM10 RCN1 RPL11 RPL15 RPL23A RPL26 RPL27A RPL3 RPL32 RPL37 RPLP2 RPN1 RPS10 RPS12 RPS14 RPS15 RPS17 S100A1 S100A4 SAFB2 SAMHD1 SDF2L1 SDF4 SERPINH1 SF1 SF3A2 SF3B1 SF3B2 SF3B3 SF3B4 SF3B5 SGTA SHROOM3 SIKE1 SLC16A1 SLC25A5 SLC2A1 SND1 SNRNP200 SNRNP70 SNRPA SNRPA1 SNRPB SNRPC SNRPD3 SNRPG SNW1 SQSTM1 SRPK2 SRRT SRSF8 SRSF9 SSRP1 STK38 SYNCRIP TAF15 TARBP1 TBC1D15 TESC THOC2 TNPO1 TOMM40 TPI1 TPM4 TRA2B TRAPPC9 TRIM28 TRIR TSC1 TTI1 TTN TUBA4A TUBAL3 TUBB TUBB2A TXNDC5 U2AF2 UAP1 UBR5 UNG UQCR10 USP15 USP9X VCP VGF VIM WDR77 XPO1 XPOT XRN2 YWHAE YWHAZ ZC3H15

Column: 41598_2017_6020_MOESM2_ESM.xls-list_of_IAV_host_factors-List_of_genes_from_all_the_siRNA_screening_studies_a_total_of_1580
Caption: we performed a complete re-analysis on known IHFs from several siRNA screening studies. Overall, **1**  supplementary Data 1
Genes (1494): AAGAB ABCB10 ABCC6 ABCD1 ACACA ACAP2 ACOT2 ACP2 ACSL4 ACTA1 ACTC1 ACTN2 ACVR1B ACVR1C ACVR2A ADAM11 ADAM20 ADAMTS1 ADAMTS2 ADAMTSL4 ADAP1 ADAT1 ADCY7 ADGRG1 ADK ADRA1B ADSL AFF2 AGAP4 AGK AGTRAP AHCY AHCYL1 AHNAK AIG1 AIMP2 AKAP11 AKAP13 AKT1 AKTIP ALDOA ALG10 ALG6 ALPK2 AMHR2 AMMECR1 AMN AMOTL1 ANAPC2 ANGPTL3 ANKK1 ANKRD7 ANKS1A ANKS6 ANP32B ANPEP ANTKMT AP2A2 AP2M1 AP2S1 APBA3 APBB1IP APC2 APOA1 APOA5 APOBEC3G APP AQP4 AQR ARAF ARCN1 ARFGEF2 ARHGEF10L ARHGEF28 ARID1B ARMC6 ARMCX5 ARRDC3 ARTN ASAH1 ASPA ATAD3A ATCAY ATF1 ATF2 ATG13 ATP1A2 ATP1A3 ATP2C1 ATP5F1B ATP5F1C ATP5ME ATP5MG ATP5MK ATP5PB ATP5PO ATP6AP1 ATP6AP2 ATP6V0B ATP6V0C ATP6V0D1 ATP6V0E2 ATP6V1A ATP6V1B2 ATP6V1G1 ATRN AXIN1 AXL B2M B3GALT2 B3GAT1 B3GNT7 B4GALT2 BACE1 BACH1 BACH2 BAD BAG3 BAIAP2 BAIAP3 BARHL2 BASP1 BCL2 BCL3 BHLHE40 BIRC6 BMPR1B BMPR2 BPIFB1 BPTF BRD8 BRPF1 BRWD3 BTBD8 BTC BUB1 BUB1B BUB3 BYSL C11orf71 C1QL3 C1orf159 C1orf56 C22orf15 C2orf42 C2orf69 C4BPA C6orf136 C6orf62 CA13 CABS1 CACNA1A CACNB4 CACNG4 CACTIN CAD CADM2 CALCOCO2 CALM1 CALM2 CALM3 CAMK1 CAMK2B CAMK2G CAND1 CANT1 CAPN6 CAPNS1 CAPRIN1 CAPZA1 CAPZB CARD16 CARMIL1 CASC3 CAVIN1 CBLL1 CBX2 CBX3 CCDC178 CCDC42 CCDC74A CCDC74B CCDC78 CCDC88C CCL13 CCL3 CCN1 CCNB3 CCNJL CCNL1 CCT6A CCT8 CD200R1L CD47 CD48 CD58 CD81 CDC42BPA CDC42BPB CDH26 CDK1 CDK10 CDK13 CDK20 CDK2AP1 CDK3 CDK4 CDK5RAP2 CDKL5 CDKN1A CDKN1B CEACAM7 CEBPG CEL CENPH CERS4 CFAP20 CFAP47 CFAP74 CFL1 CFLAR CHAF1A CHERP CHM CHMP2A CHMP2B CHRM1 CHST5 CHUK CIRBP CISH CIT CKAP4 CKS1B CLEC10A CLEC2B CLIC4 CLIP1 CLK1 CLK3 CLN5 CLNS1A CLOCK CLPTM1 CLSTN3 CLTC CLU CMTM1 CNGB1 CNIH4 CNNM1 CNOT1 CNOT10 CNOT3 CNRIP1 CNTN5 COA3 COG5 COL2A1 COMTD1 COPA COPB1 COPB2 COPE COPG1 COPS6 COPS7A COPZ1 COQ8A COX5A COX5B COX6A1 COX7B2 CPLX1 CPN2 CRADD CRAMP1 CREB1 CRHR1 CRLS1 CRNKL1 CRYAA CSE1L CSF2 CSK CSMD3 CSNK1A1 CSNK1G2 CSRP1 CTBP1 CTNNB1 CTSD CTSG CTSW CWC22 CXCL9 CXCR6 CYB5R4 CYC1 CYLD CYP17A1 CYP2J2 CYP2U1 CYTH2 DAAM1 DAP3 DAPK2 DAPK3 DARS1 DBT DCLK1 DCLK2 DCLRE1A DCLRE1B DCLRE1C DCP2 DDAH1 DDIAS DDX17 DDX21 DDX3X DDX3Y DDX55 DEDD2 DENND1B DERL3 DHCR7 DHRS2 DHX15 DHX30 DHX8 DIO1 DLAT DLG2 DLG5 DLX2 DMAP1 DMD DNAJB11 DNAJC11 DNAJC9 DNM1L DNMT1 DOCK5 DORIP1 DPF2 DPM3 DPPA2 DPYD DR1 DRC7 DSC3 DSG4 DSP DTX2 DTX3 DUSP29 DUSP3 DUSP5 DYNC1I1 DYNC2I2 DYNLT2B DYRK1A DYRK1B E2F1 E2F7 ECD EED EEF1A1 EEF1A2 EEF1G EEF2 EFTUD2 EGFR EIF2AK2 EIF2AK3 EIF2AK4 EIF2S1 EIF2S2 EIF3A EIF3B EIF3C EIF3D EIF3F EIF3G EIF3H EIF3I EIF4A2 EIF4A3 EIF4G3 EIF5 EIF6 ELK1 ENG ENTPD8 EOMES EP300 EPHA4 EPHA6 EPHA7 EPHB2 EPHB4 EPHB6 EPRS1 EPS8L3 ERBB4 ERCC4 ERLIN2 ERN2 ESAM ETHE1 EVC2 EXOSC10 F13A1 FADS2 FAM135A FAM13B FAM13C FAM241A FARP1 FASN FAU FBXL17 FBXO15 FBXO22 FBXO44 FBXW10 FBXW2 FCGR2A FCHO2 FERMT3 FGF19 FGFR1 FGFR2 FGFR4 FHIT FHOD1 FHOD3 FKBP5 FKBP8 FKBP9 FLNC FLT3 FLT4 FMO2 FN3KRP FNTB FOLH1 FOXE1 FOXQ1 FPR1 FREM2 FRK FRMD8 FSCN1 FSHB FUS FXR2 FZD8 G6PC3 G6PD GABBR1 GAK GAS2 GATD3 GBF1 GC GCAT GCLC GCN1 GCNA GDF10 GDI2 GDPD5 GEMIN4 GFUS GGTLC2 GIGYF2 GINS2 GJA3 GJA8 GJC1 GLCE GMEB1 GNL3L GNRH2 GOLGA3 GOLGA4 GON4L GOPC GPD2 GPKOW GPR146 GPR151 GPR62 GPRASP2 GPS1 GRB2 GRIN2C GRK3 GRK5 GRK6 GSAP GSK3A GSK3B GSR GSTM4 GTF2H3 GULP1 H1-5 H1-6 H2BC15 H3-4 H3C14 HACD3 HACE1 HAND2 HAPSTR1 HECTD1 HECTD3 HEG1 HERC4 HERC6 HEXIM1 HIPK1 HIPK2 HIPK3 HK2 HLA-A HLA-G HMGA2 HMGCR HMGN2 HNRNPA2B1 HNRNPK HNRNPM HNRNPU HPGD HPS4 HPSE HRAS HRK HSF4 HSP90AA1 HSP90AB1 HSPA1B HSPA2 HSPA5 HSPA8 HSPA9 HSPB1 HSPD1 HTR2A HTR7 HUNK IARS1 ICAM1 ICMT IFIT2 IFIT5 IFNA7 IFNAR2 IFNGR2 IFT38 IFT46 IGF2BP1 IGF2BP2 IGFBP6 IGSF1 IK IKBKE IL15RA IL17RA IL1A IL22 IL24 IL31RA IL33 IL36G IL38 IL5RA IL9R ILF3 IMMT IMPA2 INCA1 INF2 INMT INPP4A INTS2 IPO5 IQGAP1 IQSEC1 IRAK1 IRAK3 IRF1 IRF2 IRF6 IRF8 ISG15 ITGA11 ITGA2B ITGA3 ITGAM ITGAX ITLN1 ITM2B ITPKB IVNS1ABP JAK1 JAK2 JUN JUNB KARS1 KATNB1 KBTBD4 KCNIP3 KCNJ11 KCNJ12 KCNJ16 KCNJ3 KCNK12 KCNK17 KCNMA1 KCTD17 KCTD5 KDSR KHSRP KIDINS220 KIF11 KIF24 KIF2C KLF6 KLHL27 KLK9 KNG1 KPNB1 KRAS KRT14 KRT5 KRT6B KRT73 KRTCAP2 KSR2 LACTB LAMA5 LARGE1 LARP6 LASP1 LFNG LGALS2 LGALS3 LGALS3BP LGALS9 LHX3 LHX8 LIMK1 LIMS3 LIN37 LIN9 LINGO1 LMNA LMNTD1 LMTK1 LOC441239 LONP1 LPCAT1 LPIN1 LRP11 LRP1B LRPAP1 LRPPRC LRRC39 LRRC59 LRRK1 LSM2 LSM4 LSR LTK LUC7L LY6G6C LYSET LZTR1 LZTS2 MAD2L1 MADD MAEA MAGEA11 MALT1 MAML3 MAN2B1 MAN2B2 MAP1B MAP1LC3B MAP1LC3C MAP2K2 MAP2K3 MAP2K5 MAP3K11 MAP3K12 MAP3K7CL MAP4K4 MAPK1 MAPK13 MARK2 MARK3 MAT2A MATN3 MBNL3 MBOAT2 MCF2L MCM5 MDM2 MDN1 MEAK7 MED14 MED29 MED6 MERTK METAP1 MFAP1 MIB1 MICAL2 MID1IP1 MIGA2 MINK1 MLKL MLLT11 MLYCD MOCS3 MPG MPZL1 MRNIP MROH1 MRPL12 MRPL42 MRPL49 MRPS18B MRPS23 MRPS27 MRPS28 MRPS31 MSH6 MSRA MST1R MT-ATP8 MTFR1 MTHFD2 MTOR MTSS1 MX2 MYBL2 MYC MYEF2 MYH10 MYL6 MYO1E MYOCD MYOD1 MYT1L N4BP2 NACA NADK NAE1 NAGA NAGK NAGPA NAIP NCAPD3 NCBP3 NCK2 NCKAP1L NCLN NCOA5 NDE1 NDRG3 NDUFA10 NDUFA7 NDUFA8 NDUFAF2 NDUFB1 NDUFB11 NDUFB3 NDUFB8 NDUFB9 NDUFS8 NEK1 NEK3 NEK6 NEK8 NEK9 NELFB NELFCD NEMF NEU1 NFAT5 NFE2L1 NFIA NFIL3 NFKB1 NFKBIA NFKBIE NFXL1 NHERF1 NLGN4X NLRP10 NLRP14 NMBR NME2 NOC4L NOCT NOD1 NONO NOS3 NOSTRIN NOTUM NPAS1 NPNT NPY1R NR4A1 NRBP1 NT5C NTHL1 NTRK1 NTRK2 NTSR1 NUDCD3 NUDT4 NUP107 NUP153 NUP160 NUP205 NUP214 NUP43 NUP58 NUP85 NUP88 NUP93 NUP98 NUTF2 NXF1 NXF3 NXT2 OAS1 OLA1 OLFM1 ONECUT2 OPN1SW OR10H4 OR4M1 OR51T1 OR52A1 OR52M1 OSBPL6 OSER1 OSMR OXSR1 P2RY12 PAGE5 PAICS PAK2 PAK3 PALM2AKAP2 PANK4 PAOX PAPOLA PAQR8 PASD1 PBK PC PCCB PCDH12 PCDH18 PCDHA9 PCDHB12 PCDHGA1 PCF11 PCGF6 PCMT1 PCSK5 PCSK7 PCYOX1 PDGFA PDGFRL PDIA3 PDK2 PDK3 PDLIM3 PELI1 PEPD PEX19 PEX5L PGD PHB1 PHB2 PHF2 PHF3 PHF5A PHYHIP PIEZO1 PIGH PIGT PIK3C2A PIK3C2G PIK3C3 PIK3CB PIK3CD PIK3R2 PIK3R3 PIK3R4 PIK3R5 PIN1 PIP PIP4K2B PIP5K1C PKD1 PKD2L2 PKN3 PLA1A PLA2G2F PLAU PLCB1 PLCD3 PLCH2 PLD2 PLD3 PLEC PLEKHH1 PLK3 PLK4 PLOD3 PLP1 PLPPR4 PLXNA2 POLA1 POLD3 POLE4 POLK POLR1G POLR2H POLR2J2 POLR2L POMK PPA1 PPAN PPARA PPIB PPIF PPM1B PPM1G PPP1R12C PPP1R14D PPP1R15A PPP6C PRAF2 PRC1 PRCC PRDX3 PRKACA PRKAG2 PRKAG3 PRKAR1A PRKCA PRKCD PRKCI PRKD3 PRORP PRPF31 PRPF40A PRPF8 PRPH2 PRPS1 PRPSAP1 PRRT1 PRSS27 PRSS35 PRSS8 PSAP PSENEN PSMA1 PSMA4 PSMA5 PSMB1 PSMB2 PSMB3 PSMB4 PSMB6 PSMB9 PSMC1 PSMC3 PSMC4 PSMC6 PSMD1 PSMD11 PSMD12 PSMD13 PSMD14 PSMD2 PSMD3 PSMD4 PSMD6 PSMD7 PSMD8 PSME1 PSME2 PTAFR PTBP1 PTGER2 PTMA PTPMT1 PTPN11 PTPRA PTPRJ PTPRM PTPRN PTPRU PTS PUF60 PUS7 PVALB PVR PYY RAB10 RAB11B RAB17 RAB1B RAB29 RAB30 RAB40B RAB5A RAB6B RAB7A RABEP1 RABGAP1 RACGAP1 RACK1 RAD23A RAD51B RAD54L RAN RANBP9 RARS2 RASGRP2 RAVER1 RBBP6 RBCK1 RBM10 RBM14 RBM3 RBM34 RBM5 RBPJ RCN1 RCVRN RET RETN REV3L RFFL RFNG RFTN1 RFX3 RFX7 RGS2 RIGI RING1 RIOK3 RIPK3 RLN1 RNASE4 RNASEL RNF103 RNF150 RNF19A RNF24 RNF44 RNH1 RNPS1 ROCK1 ROGDI ROR2 RPA1 RPL11 RPL13A RPL15 RPL23 RPL23A RPL26 RPL27A RPL3 RPL32 RPL35 RPL37 RPL5 RPLP2 RPN1 RPS10 RPS11 RPS12 RPS14 RPS15 RPS15A RPS16 RPS17 RPS18 RPS2 RPS20 RPS24 RPS25 RPS27A RPS3 RPS3A RPS4X RPS5 RPS6KA2 RPS6KA4 RPS6KA5 RPS6KL1 RPS8 RPS9 RPTOR RRBP1 RRP1B RSPH4A RSRC2 RTP4 RTRAF RUBCN RUNX1 RXRG S100A1 S100A4 SAE1 SAFB SAFB2 SAGE1 SAMD8 SAMHD1 SAMM50 SARNP SART1 SAV1 SCD SCN3A SCN8A SCNN1D SCNN1G SCPEP1 SCYL3 SDC4 SDE2 SDF2L1 SDF4 SEC61A2 SELENOI SELPLG SEMA3A SERPINA1 SERPINB2 SERPINH1 SF1 SF3A1 SF3A2 SF3A3 SF3B1 SF3B2 SF3B3 SF3B4 SF3B5 SF3B6 SFTPB SFXN2 SGCA SGK1 SGK3 SGTA SH2D1A SH3BP4 SHC1 SHLD2 SHROOM3 SIAH2 SIGLEC5 SIGLEC9 SIGMAR1 SIKE1 SIN3B SIPA1 SLC12A4 SLC16A1 SLC17A3 SLC1A3 SLC20A1 SLC22A6 SLC25A25 SLC25A5 SLC2A1 SLC2A2 SLC30A9 SLC35A1 SLC36A2 SLC41A3 SLC48A1 SLC52A3 SLC66A2 SLC6A19 SLC7A1 SLC7A14 SLC7A4 SLIRP SLU7 SMAD5 SMAD7 SMARCD3 SMARCE1 SMG1 SMOC1 SMPD2 SMU1 SND1 SNRNP200 SNRNP70 SNRPA SNRPA1 SNRPB SNRPC SNRPD2 SNRPD3 SNRPF SNRPG SNTB2 SNU13 SNUPN SNW1 SNX6 SNX9 SON SORL1 SOSTDC1 SP100 SPACA7 SPAG17 SPCS2 SPINT2 SPOCK2 SPRY1 SQSTM1 SRP54 SRPK2 SRRM2 SRRT SRSF8 SRSF9 SSH3 SSRP1 SSTR5 ST6GALNAC6 ST8SIA1 ST8SIA3 STAB1 STAC3 STARD5 STAT3 STIP1 STK11IP STK24 STK3 STK31 STK38 STK39 STX10 STX5 STXBP1 STXBP4 SULF2 SULT1C4 SUMO1 SUMO2 SUMO4 SUPT3H SUPT6H SUZ12 SVIL SYCE2 SYK SYNCRIP SYNGAP1 SYNJ1 TAF12 TAF15 TAF4B TAOK1 TAOK3 TAPT1 TARBP1 TAS2R16 TAS2R40 TASL TASP1 TBC1D1 TBC1D10B TBC1D15 TBC1D23 TBC1D2B TBCD TBK1 TBL1XR1 TBL3 TBX21 TCAP TCEAL1 TCF20 TCF3 TCF7L1 TCF7L2 TDG TEAD3 TESC TFAP2A TFAP2C TFE3 TGFBR1 TGS1 THOC2 THOC6 THRSP TIMM17A TIMM44 TK2 TLK1 TLR10 TMC6 TMEM11 TMEM14A TMEM167B TMEM186 TMEM187 TMEM254 TMEM62 TMTC4 TNC TNFRSF10D TNFRSF18 TNFSF12 TNFSF13 TNFSF9 TNIP3 TNK2 TNPO1 TNPO3 TNRC6A TOMM40 TOP1MT TPD52 TPGS1 TPI1 TPK1 TPM4 TPRX1 TPSAB1 TPT1 TRA2B TRAM1 TRAP1 TRAPPC9 TRDMT1 TRERF1 TRIB2 TRIM14 TRIM16 TRIM17 TRIM21 TRIM22 TRIM26 TRIM27 TRIM28 TRIM59 TRIM60 TRIR TRMT61A TRPV2 TSC1 TSPOAP1 TSSK6 TTI1 TTN TUBA4A TUBAL3 TUBB TUBB2A TUBB3 TUFT1 TXK TXNDC11 TXNDC16 TXNDC5 TXNL4A U2AF2 UAP1 UBAC2 UBC UBE2A UBE2E1 UBL5 UBQLN4 UBR2 UBR4 UBR5 UBXN10 UBXN7 UGT2B15 ULBP1 UMPS UNCX UNG UQCR10 UQCRC2 USE1 USP15 USP16 USP22 USP37 USP42 USP46 USP47 USP6 USP8 USP9X VCF2 VCP VEGFB VGF VIM VNN2 VPS16 VPS33A VPS54 WAC WASF1 WASF3 WASHC4 WDR18 WDR37 WDR77 WNT5A WNT9A WT1 WWP2 XAB2 XBP1 XCR1 XIAP XPNPEP1 XPO1 XPOT XRN2 YLPM1 YTHDC1 YWHAE YWHAH YWHAZ YY2 ZBTB2 ZBTB3 ZC3H15 ZCCHC14 ZFAND3 ZFHX3 ZFP2 ZFYVE26 ZIC1 ZKSCAN1 ZMAT4 ZMIZ1 ZNF132 ZNF154 ZNF16 ZNF224 ZNF251 ZNF350 ZNF397 ZNF414 ZNF432 ZNF436 ZNF473 ZNF492 ZNF512 ZNF512B ZNF552 ZNF567 ZNF653 ZNF7 ZNF71 ZNF862 ZSCAN16

Column: 41598_2017_6020_MOESM2_ESM.xls-Antiviral_host_factors-List_of_antiviral_siRNA_screens
Caption: we performed a complete re-analysis on known IHFs from several siRNA screening studies. Overall, **1**  supplementary Data 1
Genes (31): ACTG1 ACTN1 CCT6A COPS7B CTNNAL1 DAP3 EIF3C EIF4A1 ERLIN2 GDI1 GNAI2 GTF3C5 KHSRP KRT18 MTCH1 NAP1L1 PKM PLIN3 PPP2R1A PRPS1 PRSS1 RAB18 RPS19 RPS7 S100A10 SLC2A12 SLC39A7 SNRPF SRSF7 TMED10 TMED2

Column: 41598_2017_6020_MOESM2_ESM.xls-Antiviral_host_factors-Unnamed_1
Caption: we performed a complete re-analysis on known IHFs from several siRNA screening studies. Overall, **1**  supplementary Data 1
Genes (121): AHR APOBEC3G ARTN ATP13A1 B2M BID BMPR1A BTG1 C1GALT1 CACNG1 CACNG7 CALML3 CARD10 CASP3 CCL26 CDKN2AIP CDKN2C CEBPA CEBPD CLCF1 CLK4 CSNK1A1L CTDSPL CTNNBL1 CYCS DAAM2 DFFB DHCR24 E2F3 EGR3 EOLA1 EOLA2 EPHB2 ETS1 F2R FBXL5 FLRT2 FOXI1 FOXN1 FZD5 GPR137B H2AC6 H2AZ2 HAUS4 HCCS HLA-B HLA-C HMGA1 HOXC12 HPS6 HSPB8 IDO1 IFITM2 IFITM3 IKBKB IL27 IP6K2 IRF3 ITPK1 KIFAP3 KLF2 KLF7 KLHL21 KLHL9 LIF LIPA LITAF MAP2K7 MAP3K2 MAP3K9 MAP4K1 MAPK7 MARF1 MKNK2 MRPS30 MUSTN1 MYH9 NCOR2 NINJ1 NOD2 NR2F1 NRP1 PDCD10 PEX14 PI4KB PIGA PIK3R4 PLXNA2 PML PRICKLE2 PRKRA PRMT2 PSMB10 RALGAPB RGS2 RNF44 RP2 RPS6KA1 RTF1 RYBP SAR1A SDCBP2 SERPINB9 SLC66A2 SMAD6 SPRY4 SRSF7 STAT1 STIMATE STK3 SWAP70 SYNPO TDRD7 TMEM140 TNFRSF25 TNFSF11 TOB2 TP53 TRIM63 TTC12 UBP1
